Paper: PMC3227661
Gene lists read by software from the paper's tables and supplementary files (Rummagene). Names were converted to human gene symbols, whatever the organism studied; row order is not kept.

Column: pone.0028223.pdf-0-mRNA
Genes (11): MET, SCNN1B, SCNN1G, SLC16A1, SLC25A25, SLC2A4, SLC39A14, SLC43A1, SLC7A2, SLC8A1, TAGLN2

Column: pone.0028223.pdf-1-Gene
Genes (9): ADAMTS9, CCND1, HIC1, ITPR3, KRT17, MEIS2, PEX14, RASAL1, SLIT2

Column: pone.0028223.s004.xls-Sheet1-Unnamed_2
Caption: 56 out of 196 differentially expressed miRNAs were predicted to target 285 different mRNAs (**Table S4**)  Differently expressed miRNAs and miRNA targets in bladder cancer. (XLS)  Click here for additional data file
Genes (284): ABCA1, ABHD5, ABL1, ACBD3, ACTR1A, ACVR1B, ADAR, ADCY6, ADIPOR2, AHRR, AK2, ALDH9A1, ANKRD27, ANKRD29, AP2M1, API5, APP, ARCN1, ARF3, ARF4, ARFIP1, ARHGEF18, ARID4B, ARRDC1, ATP6V0E1, ATP6V1B2, ATXN1, B4GALT1, BACH1, BAP1, BCL2, BCL2L11, BCL7A, BDNF, BLCAP, BLOC1S6, BMF, BMPR2, BTG2, C11orf58, CAMTA1, CAP1, CAV1, CBFB, CBX7, CCDC25, CCN2, CCND1, CCSAP, CD164, CDC14B, CDC25A, CDC34, CDK4, CDK6, CDKN1A, CDX2, CEBPB, CELSR2, CERS2, CHODL, CHSY1, CLCN3, CNN3, CORO2B, CREBL2, CTDSP1, CTDSP2, CTNNB1, CXCL8, DDX5, DHCR24, DHX15, DICER1, DLL1, DMTF1, DNM2, DNMT3A, E2F1, E2F3, EFNA3, ELK3, ELOVL5, EML4, ERBB3, ERBB4, ERRFI1, ESR1, ETV6, EYA4, F11R, FA2H, FBXO28, FCHO2, FGFR3, FNDC3B, G6PD, GAB1, GALNT1, GAS2L1, GATA6, GCH1, GJA1, GLCCI1, GNAI2, GNAI3, GNPDA2, GRIA2, H3-3B, HAND2, HDAC4, HMGA2, HNRNPK, HOXA1, HOXA11, HOXA7, HOXC8, HSPD1, HTATIP2, IGF1R, IKBKE, IQGAP1, IRS1, IRS2, ITCH, JAG1, JAK1, JAK2, JAKMIP1, JARID2, KIF2A, KRAS, LAMC1, LASP1, LDLRAP1, LIN7C, LITAF, LMO2, LRRC1, MAGT1, MAP2K4, MAP3K12, MAPK14, MAPK7, MAPK9, MECP2, MED1, MEIS1, MET, MITF, MMD, MTAP, MTMR6, MTPN, MTX1, MXD4, MYH9, MYO10, MYRIP, MYT1, NCOA3, NFATC1, NFIA, NFIB, NLK, NOTCH1, NOTCH2, OAF, OSBPL7, OSBPL8, PAK5, PAPSS2, PARP16, PDCD4, PGF, PGM1, PGRMC2, PHB1, PHF19, PIM1, PLAG1, PLOD3, PLP2, PLSCR3, PODXL, POGK, POLR3G, PPP1R13L, PPP3CA, PREX1, PRKCE, PRKD1, PTBP1, PTBP2, PTEN, PTPN12, PTPRD, PTTG1IP, RAF1, RARG, RASA1, RASGRP1, RASSF5, RAVER2, RB1, RBL1, RBMS1, RDH10, RECK, RFFL, RHOB, RHOG, RNF138, RNPEPL1, RP2, RTKN, RUNX1, RUNX1T1, RYK, SERP1, SFPQ, SGPL1, SIRT1, SLC15A4, SLC16A1, SLC17A5, SLC22A5, SLC30A7, SLC44A1, SMAD2, SMAD5, SMCO4, SNCA, SOCS1, SOCS3, SOX4, SOX5, SP1, ST18, SUCLG2, SURF4, TAB2, TAGLN2, TARBP1, TEAD1, TGFB2, TGFBR1, TGFBR2, THBS1, TIMP3, TJP2, TLCD3A, TMEM109, TMEM263, TNPO1, TOM1L1, TP53INP1, TRAF6, TRAPPC3, TRIM2, TRIM71, TSG101, TUBB6, TUSC2, UBE2I, UHRF1, USF2, USP1, USP46, USP48, UST, VAMP3, VCF1, VEGFA, VPS37C, WNT1, WNT3A, XPO6, YAP1, YWHAZ, ZBTB10, ZEB1, ZFP91, ZFPM2
